Paper: PMC9262529
Source: Rummagene, which extracts columns of genes from supplementary tables. Genes are given as human symbols even where the study used another organism, and not in the table's order.

Column: JO2022-3922299.nxml--Gene_symbol
Caption: The overview of all hub genes, including the function and introduction, was shown in **Table 2**  The function of 11 hub genesGLP1RGTF2H3HNRNPLPOLR2CRHOSORBS3SERPINA10MAPK3WASEGLN2PRKACA
Genes (15): FTO, HNRNPC, IGF2BP2, IGF2BP3, METTL16, METTL3, RBM15, RBM15B, WTAP, YTHDC1, YTHDC2, YTHDF1, YTHDF2, YTHDF3, ZC3H13

Column: JO2022-3922299.nxml--Abbreviations
Caption: The overview of all hub genes, including the function and introduction, was shown in **Table 2**  The function of 11 hub genesGLP1RGTF2H3HNRNPLPOLR2CRHOSORBS3SERPINA10MAPK3WASEGLN2PRKACA
Genes (11): EGLN2, GLP1R, GTF2H3, HNRNPL, MAPK3, POLR2C, PRKACA, RHO, SERPINA10, SORBS3, WAS
